Paper: PMC10303868
Gene lists read by software from the paper's tables and supplementary files (Rummagene). Names were converted to human gene symbols, whatever the organism studied; row order is not kept.

Column: 12859_2023_5393_MOESM8_ESM.xlsx-S2-Supplementary_Table_S2
Caption: rapid screening of gene set pathway databases compared to ssGSEA survival analysis (Additional file **8**)  Additional file 8. Supplementary Table S1–S4
Genes (96): ABCB11 ACE ADA2 AHNAK AKNA AMY1B BANK1 BATF BIRC3 BLK BLNK BRDT C12orf42 C16orf54 CCR4 CCR7 CD79A CDH23 CHIT1 CIITA CLEC17A CLEC4C CMIP CNR2 COL4A4 CR2 CTDP1 CXCR5 DAZL DENND2D DMRTC1 DNTT DOCK11 DOCK8 DPEP2 DPT EPB41 EPB41L3 ERAP2 FCMR FUT7 GIMAP7 GNLY GP1BA HTRA4 ICOS IGLL5 IL10RA IL32 IRF8 ITGAL ITGB2 JAK1 KCNQ1 LAX1 LGALS2 LILRA4 MRC1 MS4A1 MTM1 MYB MYO1F NCF1 NCF4 NCKAP1L NIBAN3 NUGGC OR2G6 OR2T10 OR5AN1 OTOF PATL2 PIK3CD PIK3CG PKHD1L1 PLA2G2D PLCL2 POU2AF1 PRF1 PTGDR PTK2B PTPN6 PTPRC RUNX3 SH2D3C SLAMF7 SLC12A3 SNX29 STAT4 TBX21 TDRD1 TJP3 TNFAIP3 TPO WNT10A ZNF831
